Paper: PMC7405822 (part 1 of 2)
Gene lists read by software from the paper's tables and supplementary files (Rummagene). Names were converted to human gene symbols, whatever the organism studied; row order is not kept.

Column: mmc4.xlsx-FigS3A-Marker_genes_for_Cohort_1_monocyte_clusters; mmc4.xlsx-FigS3A-Unnamed_7
Caption: the monocytes, identifying five distinct clusters (clusters 0–4) (Figures 2 A and S2 A; **Table S4**)  Table S4Cluster-Specific Marker Gene Lists from the scRNA-Seq Analyses, Related to Figures 2, 4, 5, 7, S2, S3, S4, and S6
Genes (1635): AAK1, ABCA1, ABCF1, ABHD5, ABI3, ABRACL, ACAA1, ACAP2, ACIN1, ACSL1, ACTG1, ACTR2, ACTR3, ADA, ADA2, ADAM10, ADAM17, ADAM9, ADAP2, ADAR, ADGRE2, ADGRE5, ADPGK, AFF4, AGFG1, AGO3, AGTPBP1, AHCTF1, AHNAK, AHR, AIF1, AIM2, AKAP13, AKAP8, AKAP9, AKIRIN2, AKNA, ALDOA, ALOX5, ALOX5AP, ALPK1, AMD1, AMPD2, ANKLE2, ANKRD11, ANKRD12, ANKRD13D, ANKRD28, ANKRD44, ANP32A, ANPEP, ANXA1, ANXA2, ANXA5, AOAH, AP1G1, AP2A1, AP2S1, AP3B1, APBB1IP, APC, APLP2, APOBEC3A, APOBEC3B, APOBEC3G, APOBR, APOL3, APOL6, APRT, AQP9, ARAP1, ARAP2, AREG, ARFGEF1, ARGLU1, ARHGAP26, ARHGAP45, ARHGDIB, ARHGEF1, ARHGEF2, ARHGEF40, ARID1B, ARID4A, ARID4B, ARIH1, ARL4A, ARL4C, ARL5B, ARL6IP4, ARL6IP5, ARMH1, ARPC2, ARPC3, ARPC5, ARPC5L, ASAH1, ASCC3, ASGR2, ASH1L, ASPH, ATAD2B, ATF3, ATF4, ATF5, ATF6B, ATF7IP, ATG16L2, ATG3, ATM, ATOX1, ATP11A, ATP11B, ATP13A3, ATP1A1, ATP1B3, ATP2A2, ATP2B1, ATP5F1A, ATP5F1B, ATP5F1C, ATP5F1D, ATP5F1E, ATP5IF1, ATP5MC2, ATP5MC3, ATP5ME, ATP5MF, ATP5MG, ATP5MJ, ATP5MK, ATP5PB, ATP5PD, ATP5PF, ATP5PO, ATP6V0A1, ATP6V0D1, ATP9B, ATRX, ATXN2, ATXN2L, ATXN7L3B, B3GNT5, BACH1, BASP1, BATF3, BAX, BAZ1A, BAZ2A, BAZ2B, BBLN, BCL2A1, BCL3, BCL6, BCLAF1, BDP1, BHLHE40, BID, BIN2, BIRC6, BLOC1S6, BLTP1, BLVRA, BLVRB, BNIP2, BOD1L1, BPTF, BRAF, BRD2, BRD7, BST1, BST2, BTAF1, BTF3, BTG2, BZW1, C1GALT1, C1QA, C1orf162, C3AR1, C5AR1, C9orf72, C9orf78, CALCOCO2, CALHM6, CALM1, CALM2, CALR, CAMK1, CAMK2D, CAPG, CAPRIN1, CAPZB, CARD16, CASP1, CASP8, CAST, CBR1, CBX6, CCDC12, CCDC186, CCDC69, CCDC71L, CCDC88A, CCDC88B, CCL2, CCL3, CCL3L1, CCNH, CCNK, CCNL1, CCNL2, CCNT2, CCR1, CCZ1, CD14, CD163, CD2AP, CD300A, CD300E, CD36, CD37, CD4, CD44, CD46, CD47, CD48, CD52, CD53, CD55, CD63, CD68, CD74, CD79B, CD82, CD83, CD99, CDA, CDC40, CDC42SE1, CDC50A, CDH23, CDK11A, CDK11B, CDK12, CDK13, CDKN1A, CDKN1C, CDKN2D, CDV3, CEBPB, CEBPD, CELF2, CEMIP2, CENPC, CEP170, CEP350, CERT1, CES1, CFD, CFL1, CFLAR, CGAS, CHCHD10, CHD1, CHD2, CHD3, CHD4, CHD8, CHD9, CHMP1B, CHMP2A, CHMP2B, CHMP5, CHST2, CIITA, CIRBP, CIRSR, CITED2, CKAP4, CKB, CKS1B, CLCN7, CLEC12A, CLEC2B, CLEC7A, CLIC1, CLINT1, CLIP1, CLK1, CLU, CMIP, CMPK2, CMTM6, CNBP, CNIH4, CNOT1, CNOT2, CNP, CNTRL, COA6, COMMD6, COPA, COPS9, CORO1A, CORO1B, CORO7, COTL1, COX6B1, COX6C, COX7C, COXFA4, CPD, CPEB4, CPVL, CR1, CREB5, CREBBP, CREBRF, CREG1, CRYBG1, CSF1R, CSF2RA, CSF3R, CSGALNACT2, CSK, CSNK1A1, CSNK1D, CSNK1G2, CSRNP1, CST7, CSTA, CSTB, CTNNB1, CTSA, CTSB, CTSC, CTSD, CTSL, CUL1, CUL3, CUTA, CUX1, CWC25, CX3CR1, CXCL1, CXCL10, CXCL16, CXCL2, CXCL3, CXCL8, CYBC1, CYFIP2, CYLD, CYP1B1, CYSTM1, CYTH1, CYTH4, CYTIP, DBI, DDB2, DDHD1, DDIT3, DDX17, DDX21, DDX24, DDX39B, DDX3X, DDX3Y, DDX5, DDX52, DDX6, DDX60, DDX60L, DEFB1, DEK, DENND3, DENND4A, DGKD, DGLUCY, DHX36, DHX9, DIAPH1, DIAPH2, DIPK2A, DLG1, DMXL2, DNAJA1, DNAJB14, DNAJC15, DNAJC2, DNAJC3, DNAJC7, DNAJC8, DNASE2, DNM1L, DNMT1, DNTTIP2, DOCK11, DOCK2, DOCK5, DOCK8, DOK2, DPYD, DRAP1, DRC8, DSE, DSTN, DTX3L, DUSP1, DUSP2, DUSP23, DUSP5, DUSP6, DYNC1H1, DYNC1LI2, DYNLRB1, DYNLT1, DYRK1A, DYSF, EAF1, ECPAS, EEF2, EFHD2, EGR1, EHBP1L1, EHD1, EHD4, EIF2AK2, EIF3A, EIF3E, EIF4A1, EIF4EBP1, EIF4G1, EIF4G2, EIF4G3, EIF5, ELF1, ELF2, ELOB, ELOC, EMB, EMILIN2, EML4, EMP1, EMP3, ENO1, ENTPD1, EP300, EPB41, EPB41L3, EPC1, EPSTI1, ERAP2, ERBIN, ERC1, EREG, ERP44, ESCO1, ETF1, ETS2, ETV6, EVI2A, EVL, EWSR1, F13A1, F5, FAAP20, FABP5, FAM107B, FAM110A, FAM133B, FAM20A, FAM89B, FAM91A1, FAR1, FBP1, FBRS, FBXO34, FBXO9, FBXW7, FCAR, FCER1G, FCGR1A, FCGR2A, FCGR3A, FCGRT, FCN1, FERMT3, FFAR2, FGD2, FGD4, FGL2, FKBP15, FKBP1A, FKBP5, FLII, FLOT1, FMNL1, FNBP4, FNDC3B, FNIP1, FOS, FOSB, FOXN3, FOXO3, FPR1, FRYL, FUS, FXYD5, FYB1, G0S2, GABARAPL1, GADD45A, GADD45B, GAK, GAPDH, GAS7, GBP1, GBP2, GBP3, GBP4, GBP5, GCC2, GCH1, GDI2, GGA1, GGNBP2, GIGYF2, GIMAP4, GIMAP7, GIT2, GLIPR2, GLRX, GLS, GLTP, GLUL, GM2A, GMPR, GNA13, GNAI2, GNAS, GNG2, GNG5, GNL1, GNLY, GOLGA4, GOLGB1, GPAT3, GPATCH2L, GPBAR1, GPCPD1, GPR183, GPX1, GPX4, GRB2, GRIPAP1, GRK2, GRK3, GRK6, GRN, GSAP, GSTK1, GSTO1, GSTP1, GTF2I, GTPBP4, GYG1, H1-0, H1-10, H1-2, H1-3, H1-4, H2AC20, H2AC6, H2AJ, H2AZ1, H3-3A, H3-3B, HAGH, HAPSTR1, HBA2, HBB, HBEGF, HCK, HCST, HEBP2, HECTD1, HELZ, HELZ2, HERC1, HERC5, HERC6, HES4, HGS, HIF1A, HIGD2A, HINT1, HIPK1, HLA-A, HLA-C, HLA-DMB, HLA-DPA1, HLA-DPB1, HLA-DQA1, HLA-DQA2, HLA-DQB1, HLA-DRB1, HLA-DRB5, HLA-E, HLA-F, HLX, HMGB1, HMGN2, HMGN3, HMGXB4, HMOX1, HNRNPA1, HNRNPA2B1, HNRNPA3, HNRNPC, HNRNPD, HNRNPDL, HNRNPH3, HNRNPK, HNRNPL, HNRNPM, HNRNPU, HOOK3, HP, HSBP1, HSD17B11, HSH2D, HSP90AA1, HSP90AB1, HSP90B1, HSPA5, HSPA6, HSPA8, HSPA9, HSPB1, HTT, ICAM1, ICAM2, ICAM4, ID2, IDH2, IDS, IER2, IER5, IFI16, IFI27, IFI30, IFI35, IFI44, IFI44L, IFI6, IFIH1, IFIT1, IFIT2, IFIT3, IFIT5, IFITM1, IFITM2, IFITM3, IFNGR1, IFRD1, IGF2R, IGSF6, IK, IKZF1, IL10RA, IL17RA, IL1B, IL1R2, IL1RN, IL4I1, IL6ST, ILF3, INO80D, INPP5D, INSIG1, INTS6, IQGAP1, IQGAP2, IQSEC1, IRAK3, IRF1, IRF2, IRF2BP2, IRF7, IRF9, IRS2, ISG15, ISG20, ITGA4, ITGAL, ITGAX, ITGB2, ITM2B, ITPR2, ITPRID2, ITPRIP, ITSN2, IVNS1ABP, JAK2, JARID2, JMJD1C, JPT1, JUN, JUNB, JUND, JUP, KANSL1, KCNMA1, KDM1B, KDM2A, KDM6B, KDM7A, KIAA0319L, KIDINS220, KIF1B, KLF10, KLF13, KLF2, KLF3, KLF4, KLF6, KLF7, KLF9, KMT2A, KMT2C, KMT2E, KRT10, LACTB, LAMP2, LAMTOR4, LAP3, LARP1, LARP7, LCOR, LCP1, LCP2, LDHA, LDLR, LENG8, LEPROTL1, LGALS1, LGALS2, LGALS3, LGALS3BP, LGALS9, LILRA1, LILRA5, LILRB1, LILRB2, LILRB4, LIMD2, LITAF, LMNA, LMNB1, LMO2, LPAR6, LPGAT1, LPP, LRP1, LRRC25, LRRFIP1, LRRFIP2, LRRK2, LTA4H, LTB, LUC7L, LUC7L3, LY6E, LYL1, LYN, LYPD2, LYSMD2, LYST, M6PR, MACF1, MACROH2A1, MAFB, MAGOH, MAML2, MANBA, MAP1LC3B, MAP3K1, MAP3K2, MAP3K3, MAP3K8, MAP4K4, MAPK6, MAPKAPK2, MAPKAPK3, MARCKS, MARCKSL1, MARF1, MARK3, MBD2, MBNL1, MBP, MBTPS1, MCEMP1, MCL1, MCTP1, MCTP2, MCUB, MDM2, MDM4, MECP2, MED13, MED13L, MEF2A, MEF2D, MEFV, MEGF9, MESD, METRNL, METTL9, MFSD1, MGAT1, MGAT4A, MGRN1, MGST1, MGST3, MIA2, MIA3, MICU1, MID1IP1, MIDEAS, MIDN, MIER1, MIF, MIS18BP1, MKNK2, MLKL, MMP24OS, MNDA, MNT, MOB1A, MOB3A, MON2, MPC1, MRPL23, MRPS18C, MS4A4A, MS4A6A, MS4A7, MSR1, MT-ATP6, MT-ATP8, MT-CYB, MT-ND1, MT-ND2, MT-ND3, MT-ND4, MT-ND4L, MT-ND5, MT-ND6, MT1X, MT2A, MTCH1, MTHFR, MTMR6, MTPN, MTREX, MTSS1, MX1, MX2, MXD1, MYADM, MYCBP2, MYD88, MYH9, MYL12A, MYL12B, MYL6, MYO1F, MYO1G, MYO5A, MYO9B, MYOF, N4BP1, N4BP2L2, NAAA, NABP1, NACA, NADK, NAGK, NAIP, NAMPT, NAP1L1, NAPA, NARS1, NASP, NBEAL1, NBPF14, NBPF19, NBPF9, NCF1, NCF2, NCKAP1L, NCOA1, NCOA7, NCOR1, NCOR2, NDUFA12, NDUFA3, NDUFAF8, NDUFB1, NDUFB3, NDUFB7, NDUFB9, NDUFV2, NECAP1, NEMF, NEURL1, NEXN, NFAT5, NFATC2IP, NFIC, NFIL3, NFKB2, NFKBIA, NFKBID, NFKBIZ, NIBAN1, NIN, NIPBL, NKG7, NKTR, NLRC5, NLRP1, NLRP3, NMI, NOP53, NPC2, NPIPB5, NR3C1, NR4A1, NR4A2, NRDC, NRIP1, NSD1, NSD3, NT5C2, NT5C3A, NUB1, NUCLEOLIN, NUFIP2, NUMB, NUP214, NUP58, OAS1, OAS2, OAS3, OASL, OAZ2, OGA, OGFR, OGFRL1, OGT, OSBPL11, OST4, OSTF1, OTOF, OTUD1, OTULIN, OTULINL, PABPC1, PABPC4, PADI4, PAG1, PAK1, PAK2, PARP10, PARP12, PARP14, PARP4, PARP9, PAXBP1, PCBP2, PCF11, PCGF5, PCM1, PCNX1, PCSK7, PDCD4, PDCD5, PDCL3, PDE4B, PDIA3, PDS5B, PECAM1, PELI1, PER1, PET100, PFKFB3, PGAM1, PGD, PGK1, PHACTR1, PHACTR2, PHACTR4, PHC3, PHF11, PHF19, PHF20L1, PHF21A, PHF3, PHIP, PHKB, PHLDA1, PHLDA2, PHTF2, PI4K2A, PIAS1, PICALM, PIEZO1, PIK3AP1, PIK3R1, PIKFYVE, PILRA, PIM1, PIM3, PJA2, PKM, PKN1, PKN2, PLAAT4, PLAC8, PLAUR, PLBD1, PLCB1, PLCB2, PLCG2, PLD3, PLEC, PLEK, PLEKHG2, PLEKHM1, PLEKHM2, PLEKHO1, PLIN2, PLIN3, PLK3, PLP2, PLSCR1, PLXDC2, PLXNB2, PML, PMVK, PNISR, PNN, PNP, PNPLA8, PNPT1, PNRC1, PNRC2, POLE4, POU2F2, PPDPF, PPIB, PPIF, PPM1K, PPM1N, PPP1CA, PPP1R10, PPP1R12A, PPP1R15A, PPP1R15B, PPP1R9B, PPP4R3A, PPP6R2, PPTC7, PRDM2, PRDX1, PRELID1, PREX1, PRKACA, PRKAG2, PRKCD, PRNP, PROK2, PRP4K, PRPF3, PRPF38B, PRPF40A, PRRC2B, PRRC2C, PSEN1, PSMA4, PSMA5, PSMA7, PSMB3, PSMB8, PSMB9, PSMC6, PSMD7, PSME1, PSME2, PSME4, PSTPIP2, PTAFR, PTBP1, PTCH2, PTGER2, PTGER4, PTGES3, PTK2B, PTP4A1, PTP4A2, PTP4A3, PTPN1, PTPN2, PTPN6, PTPN7, PTPRC, PTPRE, PUM1, PURB, PYGL, QKI, QPCT, RAB10, RAB11FIP1, RAB27A, RAB31, RAB5IF, RAB8A, RAB8B, RABGAP1L, RAC2, RACK1, RAF1, RANBP2, RAP1B, RASGEF1B, RASSF4, RASSF5, RB1CC1, RBBP6, RBCK1, RBM25, RBM33, RBM39, RBM4, RBM5, RBMS1, RBPJ, RBX1, RC3H1, RCC2, REC8, REL, RELCH, RELT, RERE, RETN, REX1BD, RFLNB, RFX2, RGCC, RGS19, RGS2, RHOC, RHOF, RHOG, RHOU, RICTOR, RIF1, RIGI, RILPL2, RIOK3, RIPK2, RIPOR2, RIT1, RLF, RLIM, RNASE2, RNASET2, RNF144B, RNF149, RNF169, RNF19A, RNF213, RNF7, RNH1, RNMT, ROCK1, RPGR, RPL10A, RPL17, RPL36A, RPLP0, RPS17, RPS27L, RPS5, RPSA, RRAS, RRBP1, RRP12, RRP7A, RSAD2, RSF1, RSRC2, RSRP1, RTCB, RTF2, RUFY3, RUNX1, S100A10, S100A11, S100A12, S100P, S1PR4, SAFB, SAFB2, SAMD4A, SAMD9, SAMD9L, SAMHD1, SAMSN1, SAP18, SAP30, SARAF, SAT1, SBDS, SBF2, SCAF11, SCARB2, SCFD1, SCIMP, SCLT1, SEC31A, SEC61B, SECISBP2, SECTM1, SELENOF, SELENOH, SELENOK, SELENOS, SELENOT, SELENOW, SELL, SEM1, SEMA4A, SEMA4D, SENP6, SENP7, SERPINA1, SERPINB1, SERPINB2, SERPING1, SERTAD1, SERTAD2, SETD2, SETX, SF1, SF3B1, SFPQ, SFT2D2, SGK1, SH3BGRL, SH3BP2, SH3BP5, SH3GLB1, SHFL, SHISA5, SHTN1, SIDT2, SIGLEC1, SIGLEC10, SIK3, SIN3A, SIPA1L1, SKIL, SLA, SLAMF7, SLC11A1, SLC12A6, SLC15A3, SLC20A1, SLC25A36, SLC25A37, SLC25A5, SLC25A6, SLC27A3, SLC2A3, SLC2A6, SLC31A2, SLC35E1, SLC38A2, SLC3A2, SLC43A2, SLC44A2, SLC6A6, SLC8A1, SLCO3A1, SLFN5, SMAP2, SMARCA2, SMARCA5, SMC5, SMCHD1, SMG1, SMIM26, SMIM3, SMU1, SNRNP200, SNRNP70, SNRPD2, SNRPD3, SNW1, SNX13, SNX18, SNX2, SNX29, SNX6, SNX9, SOCS3, SOD1, SOD2, SON, SOS2, SP100, SP110, SPAG9, SPATA13, SPATS2L, SPECC1, SPEN, SPG11, SPG21, SPG7, SPI1, SPN, SPOPL, SPRY2, SPTLC2, SQLE, SQOR, SQSTM1, SRA1, SREK1, SRGAP2, SRGAP2B, SRGAP2C, SRGN, SRI, SRRM1, SRRM2, SRSF10, SRSF11, SRSF4, SRSF5, SRSF7, SSB, SSBP4, ST3GAL5, ST8SIA4, STAB1, STAC3, STAT1, STAT2, STAT3, STAT6, STK10, STK17A, STK17B, STK4, STMP1, STX11, STXBP2, SUB1, SUGP2, SULF2, SUPT5H, SUPT6H, SYNCRIP, SYNE3, SYNGR2, SYTL1, TACC1, TADA3, TAF10, TAF15, TAF1D, TAGAP, TAGLN, TAGLN2, TALDO1, TANK, TAOK1, TAOK3, TAP1, TAP2, TAPBP, TASOR2, TBC1D10C, TBCB, TCERG1, TCF25, TCF7L2, TCN2, TCOF1, TENT2, TENT5A, TESC, TET2, TET3, TFAM, TFEC, TFRC, THBD, THBS1, THEMIS2, THOC2, TIAM1, TIMP1, TIMP2, TIPARP, TKT, TLE3, TLE4, TLK2, TLN1, TLR1, TLR2, TLR4, TLR7, TM9SF3, TMA7, TMC6, TMED5, TMEM107, TMEM123, TMEM131, TMEM131L, TMEM134, TMEM167A, TMEM170B, TMEM176B, TMEM219, TMEM259, TMEM87A, TMOD3, TMPO, TNFAIP2, TNFAIP3, TNFRSF1B, TNFSF10, TNFSF13B, TNK2, TNRC18, TNRC6B, TOM1, TOMM7, TOP1, TP53BP2, TPM3, TPM4, TPP2, TPPP3, TPR, TPT1, TRA2B, TRAPPC10, TREM1, TRIB1, TRIM14, TRIM22, TRIM25, TRIM33, TRIM38, TRIM44, TRIM5, TRIM56, TRIM8, TRIP12, TRIR, TRMT1, TRMT6, TRPM7, TRPS1, TSC22D2, TSC22D3, TSPAN3, TSPO, TSTD1, TTC7A, TTYH3, TUBA1A, TUBA1B, TUBB, TUBGCP2, TUT4, TUT7, TXN, TXNIP, TYMP, U2SURP, UBA6, UBAC2, UBALD2, UBB, UBC, UBE2D3, UBE2G2, UBE2J1, UBE2L3, UBE2L6, UBE2S, UBE2Z, UBR2, UBR4, UBR5, UBXN1, UBXN11, UBXN4, UCP2, UFD1, ULK1, UNC119, UNC93B1, UPF2, UPP1, UQCRB, USP15, USP16, USP18, USP25, USP3, USP32, USP33, USP34, USP4, USP8, USP9X, UTRN, UTY, UVRAG, VAMP5, VAMP8, VAPA, VASP, VCAN, VCP, VEGFA, VIM, VMA22, VMO1, VMP1, VNN2, VPS13B, VPS13C, VPS29, VPS35, VPS4B, VPS53, VSIR, WAC, WARS1, WAS, WASF2, WASHC1, WASHC2C, WASHC4, WBP11, WDFY1, WDFY2, WDFY3, WDR11, WDR26, WDR74, WIPF1, WNK1, WSB1, XAF1, XPO1, XRN1, YBX1, YBX3, YME1L1, YPEL2, YPEL3, YPEL5, YTHDC1, YTHDC2, YTHDF3, YWHAB, YWHAZ, ZBP1, ZBTB1, ZBTB11, ZBTB20, ZBTB43, ZBTB7A, ZC3H15, ZC3H18, ZC3HAV1, ZCCHC2, ZDHHC20, ZEB2, ZFAND5, ZFC3H1, ZFHX3, ZFP36, ZFP36L1, ZFP36L2, ZFYVE16, ZMIZ1, ZMYM2, ZMYM4, ZNF106, ZNF207, ZNF267, ZNF292, ZNF326, ZNF385A, ZNF394, ZNF451, ZNF638, ZNF644, ZNF655, ZNF703, ZNF706, ZNF800, ZNF90, ZNFX1, ZRANB2, ZSWIM6, ZYX, ZZEF1

Column: mmc4.xlsx-Fig4A_S3E-Marker_genes_for_Cohort_2_monocyte_clusters
Genes (1250): AAMP, ABCC3, ABI3, ABTB1, ACAP2, ACP2, ACRBP, ACSL1, ACTN1, ADA, ADAMTSL4, ADAR, ADCY7, ADD3, ADGRE2, ADGRE5, ADIPOR1, ADISSP, ADM, AGTRAP, AHCYL1, AHR, AHSP, AKAP19, AKIRIN1, AKR1A1, ALAS2, ALDH1A1, ALDH2, ALOX12, ALOX5AP, ANAPC16, ANKRD28, ANP32A, ANPEP, AOAH, AP1S2, AP2A1, APEX1, APOBEC3A, APOBEC3C, APOBEC3G, APOL3, APOL6, APP, AQP9, ARAP2, AREG, ARF3, ARF5, ARF6, ARHGAP27, ARHGAP6, ARHGAP9, ARHGEF10L, ARHGEF12, ARID3A, ARL2BP, ARL4C, ARL6IP5, ARLN, ARPC3, ARPC4, ARPIN, ARRB1, ASGR1, ASPH, ATG3, ATM, ATP13A3, ATP1A1, ATP1B3, ATP2A3, ATP2B1, ATP5F1A, ATP5F1B, ATP5MG, ATP6AP2, ATP6V1A, ATP6V1B2, ATP6V1G1, B3GNT5, B4GALT5, BACH1, BASP1, BCL2L1, BCL3, BEX3, BHLHE40, BICD2, BIN2, BIRC2, BIRC3, BLOC1S6, BLVRA, BNIP3L, BRK1, BSDC1, BSG, BST2, BTF3, BTG2, BTN3A2, C12orf57, C1QA, C1QB, C1QC, C3AR1, C9orf72, C9orf78, CA1, CAB39, CACNA2D3, CALCOCO2, CALHM6, CALM2, CALM3, CALR, CAMK1, CAMK1D, CAMKK2, CAMTA1, CANX, CAPG, CAPN1, CAPZA1, CARD16, CARD8, CASP1, CASP5, CAST, CAT, CAVIN2, CBFA2T3, CBL, CCDC200, CCDC71L, CCL2, CCL3, CCL3L3, CCL5, CCL7, CCND3, CCNY, CCR2, CCT4, CCT6A, CCT8, CD163, CD164, CD1D, CD226, CD300A, CD300E, CD300LB, CD300LF, CD302, CD33, CD36, CD37, CD4, CD46, CD47, CD48, CD52, CD58, CD79B, CD82, CD83, CD86, CD9, CDA, CDC37, CDC42EP3, CDH23, CDKN1A, CDKN1C, CDKN2D, CEBPA, CELF1, CERS2, CFD, CFP, CHCHD10, CHMP5, CHSY1, CHTF8, CIAO2A, CIB1, CIDEB, CITED2, CKAP4, CLEC12A, CLEC1B, CLEC2B, CLEC4E, CLU, CMAS, CMIP, CMPK2, CMTM3, CMTM5, CNBP, CNIH4, CNOT7, CNOT8, CNP, CNPY3, COMMD6, COPA, COPE, CORO1A, COX4I1, COX7C, CPNE1, CPPED1, CPVL, CR1, CREB1, CREB5, CREG1, CRISPLD2, CROCC, CRTAP, CRYBG1, CSDE1, CSF1, CSF1R, CSF3R, CSK, CSRNP1, CSTA, CTDNEP1, CTDSP2, CTDSPL, CTSA, CTSC, CTSD, CTSH, CTSL, CTSO, CTSZ, CTTN, CUL1, CUTA, CUX1, CX3CR1, CXCL1, CXCL16, CXCL2, CXCL8, CXXC5, CYB5R3, CYFIP2, CYP1B1, CYP4F22, CYRIA, CYSLTR1, DAB2, DAD1, DAP, DAP3, DAPK1, DAPP1, DCAF12, DCAF7, DDX17, DDX21, DDX5, DDX60, DDX60L, DEDD2, DENND5A, DMTN, DMXL2, DNAJA1, DNAJC10, DNAJC13, DNAJC4, DOK2, DPEP2, DPP7, DPYSL2, DR1, DRAM2, DRAP1, DTX3L, DUSP2, DUSP22, DUSP5, DUT, DYNLL1, DYNLRB1, DYNLT1, DYSF, EAF1, ECHDC1, EDF1, EEF1A1, EEF1B2, EEF2, EGR1, EGR2, EGR3, EHD4, EID1, EIF1B, EIF2A, EIF2AK1, EIF2AK2, EIF2S3, EIF3D, EIF3E, EIF3F, EIF3H, EIF3K, EIF3M, EIF4A2, EIF4B, EIF4E3, EIF4EBP1, EIF4EBP2, ELK3, ELMO2, ELOVL5, EMB, EMC3, EMD, EMP1, ENDOD1, ENTPD1, EPB41, EPB41L3, EPSTI1, ERAP1, ERAP2, ERBIN, EREG, ERGIC1, ERGIC3, ERP29, ESAM, ESD, EVI2A, EVL, F13A1, F5, FAM107B, FAM110A, FAM111A, FAM20A, FAU, FAXDC2, FBL, FBXL5, FBXO7, FCGR1A, FCGR2C, FCGR3A, FCGR3B, FCGRT, FERMT3, FGD2, FGFR1OP2, FGL2, FKBP5, FKBP8, FLI1, FMNL2, FNIP2, FOSB, FOSL1, FOSL2, FOXO3, FPR1, FPR2, FRAT2, FURIN, FXR1, FXYD5, G0S2, GABARAPL1, GABARAPL2, GADD45B, GAPT, GAS2L1, GASK1B, GATAD1, GBP1, GBP4, GBP5, GCA, GCH1, GDI2, GIMAP1, GIMAP4, GIMAP7, GIMAP8, GLIPR1, GLRX, GM2A, GMPR, GMPR2, GNA13, GNAS, GNAZ, GNG11, GNG2, GNGT2, GOLGA7, GP1BA, GP6, GPBAR1, GPR183, GPR65, GPSM3, GPX1, GPX4, GRAP2, GRK2, GRK3, GRSF1, GSPT1, GSR, GSTK1, GSTP1, GTF2A2, GUCY1B1, GYPC, H1-0, H2AC6, H3C10, HACD4, HADHA, HBA1, HBA2, HBB, HBD, HBEGF, HBM, HCK, HCST, HDAC9, HEG1, HELZ2, HERC5, HERPUD1, HES4, HEXIM1, HIF1A, HIGD2A, HIPK3, HLA-DMA, HLA-DMB, HLA-DPA1, HLA-DPB1, HLA-DQA1, HLA-DQB1, HLA-DRA, HLA-DRB1, HLA-DRB5, HLA-F, HLX, HMGA1, HMGB1, HMGB2, HMGN3, HMOX1, HNMT, HNRNPA0, HNRNPA1, HNRNPDL, HNRNPH1, HNRNPK, HOOK2, HP, HP1BP3, HPSE, HRH2, HSD17B11, HSP90AB1, HSP90B1, HSPA1A, HSPA5, HSPA8, HSPB1, HVCN1, ICAM3, ID2, IDH1, IDS, IER2, IER3, IER5, IFI16, IFI27, IFI35, IFI44, IFI44L, IFI6, IFIH1, IFIT1, IFIT2, IFIT3, IFITM1, IFITM3, IGBP1, IGSF6, IKBIP, IKZF1, IL13RA1, IL17RA, IL1B, IL1R2, IL1RN, IL2RG, IL6R, ILK, IMP3, INAFM2, INSIG1, IPO7, IQGAP2, IRAG2, IRF2, IRF2BP2, IRF5, IRF7, IRS2, ISG15, ISG20, ITGA2B, ITGA4, ITGAL, ITGAM, ITGB3, ITGB7, ITM2B, ITPRIP, IVNS1ABP, JAK1, JAML, JARID2, JMJD1C, JPT1, JUN, JUP, KCNAB2, KCNE3, KCNK6, KCTD12, KDM1B, KDM6B, KIAA0319L, KIAA1958, KIF2A, KLF10, KLF11, KLF13, KLF2, KLF3, KLHL5, KPNB1, KRAS, KRCC1, KRT10, KTN1, LAMTOR1, LAMTOR4, LAP3, LAT2, LCP2, LDHA, LDHB, LFNG, LGALS2, LGALS3BP, LGALS9, LGALSL, LHFPL2, LILRA1, LILRA5, LILRA6, LILRB1, LILRB2, LILRB4, LIMD2, LIMS1, LMBRD1, LMNA, LMNB1, LMO2, LMO4, LNPEP, LONRF3, LPAR6, LRRC25, LRRK2, LSM3, LSM4, LSM6, LSP1, LST1, LTA4H, LTAP1, LTB, LTBP1, LUC7L3, LY6E, LY86, LYPLA1, LYST, M6PR, MAF1, MAFB, MAP1A, MAP3K3, MAP3K8, MAPK14, MAPK6, MAPKAPK2, MAPRE2, MARCKS, MARCKSL1, MARK2, MAT2B, MAX, MAZ, MBNL1, MBOAT7, MCEMP1, MCTP2, ME2, MEF2C, MEGF9, METRNL, METTL9, MFNG, MFSD1, MGLL, MGST1, MID1IP1, MIDN, MIMS2, MIS18BP1, MKRN1, MLXIP, MMD, MMRN1, MNDA, MOSPD2, MPEG1, MPIG6B, MPO, MPP1, MPP7, MRFAP1, MRPL33, MS4A4A, MS4A6A, MS4A7, MSL1, MSR1, MSRB1, MT2A, MTSS1, MTURN, MX1, MX2, MXD1, MXI1, MYH9, MYL9, MYLK, MYOF, N4BP1, N4BP2L2, NAAA, NAB2, NACA, NADK, NAGK, NAP1L1, NARS1, NBR1, NCF2, NCK2, NCOA1, NCOA4, NCOA7, NCSTN, NDUFB11, NDUFB5, NECAP2, NEURL1, NEXN, NFE2, NFIL3, NFKBID, NFKBIZ, NHERF1, NHSL2, NIBAN1, NIN, NIPSNAP2, NKG7, NKTR, NLRC4, NLRP1, NLRP11, NLRP3, NMI, NOL4L, NONO, NOP53, NPM1, NR4A1, NRGN, NRIP3, NRROS, NSA2, NT5C3A, NUB1, NUCLEOLIN, NUDT3, NUP214, NUP62, NXF1, OAS1, OAS2, OAS3, OASL, OAZ2, OCIAD1, ODC1, OGFRL1, OOEP, ORAI1, ORMDL1, OSBP2, OSBPL8, OST4, OSTC, OSTF1, OTOF, OTUD1, OXA1L, P2RY12, P2RY13, PA2G4, PABPC4, PADI2, PADI4, PAG1, PAK1, PAPSS2, PARK7, PARP14, PARP8, PARP9, PARVG, PATL1, PCBP2, PCF11, PCGF5, PCMT1, PCSK6, PDCD10, PDK4, PDLIM1, PDLIM5, PEA15, PEBP1, PECAM1, PF4, PFKFB3, PGD, PGLS, PGRMC1, PHACTR1, PHB2, PHC2, PHF11, PHF19, PHLDA1, PHTF2, PICALM, PID1, PIK3AP1, PIK3CG, PILRA, PIM1, PIP4K2A, PIP4P2, PITPNM1, PKN1, PLA2G12A, PLA2G7, PLAC8, PLAGL2, PLAUR, PLBD1, PLCB1, PLCB2, PLD3, PLEKHO1, PLK3, PLP2, PLSCR1, PLXNB2, PMAIP1, PML, PNISR, PNKD, PNN, PNPLA2, PNPT1, PNRC1, POLE3, POLR1D, POLR2E, POLR2G, POLR2L, POU2F2, PPARG, PPBP, PPIB, PPIF, PPP1CC, PPP1R9B, PPT1, PPTC7, PRDX3, PRELID1, PRKAR1A, PRKAR2B, PRKCSH, PRKX, PRMT2IP, PROK2, PSMA3, PSMA5, PSMB9, PSME1, PTAFR, PTBP3, PTCRA, PTDSS1, PTEN, PTGER2, PTGER4, PTGES3, PTGS1, PTGS2, PTK2B, PTP4A3, PTPN12, PTPN18, PXN, QPCT, R3HDM4, RAB11A, RAB1B, RAB27A, RAB27B, RAB32, RAB3D, RAB4A, RAB6A, RAB8A, RABGAP1L, RACK1, RAD21, RALB, RAP1A, RAP1B, RAP1GAP2, RAP2B, RASA3, RASGEF1B, RASGRP2, RASGRP4, RASSF1, RASSF2, RASSF3, RASSF4, RASSF5, RBBP4, RBBP8, RBL2, RBM3, RBMX, RBP7, RCBTB2, RCSD1, RDH11, REPIN1, RESF1, RETN, RFLNB, RGCC, RGS10, RGS18, RGS19, RHOB, RHOC, RHOQ, RIGI, RIPK2, RIPOR2, RNASE1, RNASE2, RNASE3, RNASE6, RNASET2, RNF10, RNF11, RNF122, RNF130, RNF166, RNF167, RNF213, RNF44, ROGDI, RPH3A, RPL10, RPL10A, RPL12, RPL13, RPL14, RPL15, RPL18, RPL18A, RPL22, RPL23A, RPL24, RPL26, RPL27, RPL3, RPL36, RPL4, RPL41, RPL5, RPL6, RPL7, RPL7A, RPL8, RPLP0, RPLP1, RPS15, RPS17, RPS2, RPS21, RPS23, RPS25, RPS26, RPS27L, RPS3, RPS3A, RPS4X, RPS5, RPS6KA3, RPS7, RPSA, RRAS, RSAD2, RSL1D1, RSL24D1, RSRP1, RSU1, RTCB, RTN1, RTN3, RTRAF, RUFY1, RUNX3, RXRA, RYBP, S100A12, S100Z, SAMD9, SAMD9L, SAMSN1, SAP30, SARAF, SCAMP2, SCARB2, SCIMP, SCLT1, SCNM1, SCP2, SCPEP1, SCRN1, SDC2, SEC11A, SEC14L1, SECTM1, SELL, SELP, SELPLG, SEMA4A, SENP6, SERP1, SERPINB1, SERPING1, SET, SETBP1, SF3A1, SF3B1, SF3B5, SFMBT2, SGK1, SH2B3, SH2D3C, SH3BGRL, SH3BGRL2, SH3BP2, SH3BP5, SHFL, SHISA5, SIAH2, SIDT2, SIGLEC1, SIGLEC10, SIGLEC11, SIGLEC14, SIGLEC9, SIRPB2, SKAP2, SLA2, SLAMF7, SLC16A6, SLC24A4, SLC25A37, SLC25A39, SLC25A5, SLC29A1, SLC2A3, SLC2A6, SLC31A2, SLC44A2, SLC4A1, SLC71A2, SLC7A5, SLC7A7, SLC8A1, SLFN5, SMAD2, SMAD3, SMCO4, SMIM14, SMIM3, SMOX, SNAP23, SNCA, SND1, SNN, SNRPD3, SNX1, SNX10, SNX17, SNX18, SNX20, SNX5, SNX9, SOCS3, SOD1, SOD2, SORL1, SOS2, SP100, SP110, SPARC, SPATS2L, SPG21, SPINT2, SPN, SPTLC2, SPTSSA, SQLE, SQSTM1, SRP72, SRP9, SRSF11, SRSF5, SSB, SSR1, SSR2, SSR3, SSR4, ST3GAL5, STAB1, STAC3, STARD4, STAT1, STAT2, STAT6, STK38, STK4, STMP1, STOM, STT3B, STX7, STXBP2, STXBP3, SULF2, SULT1A1, SVIP, SYNGR2, TAF15, TAGLN, TAGLN2, TAL1, TALDO1, TAOK1, TAP1, TAP2, TAX1BP1, TCF7L2, TENT5C, TES, TEX14, TFAM, TFEC, TGFB1, TGFBI, TGOLN2, THBD, THBS1, TIA1, TIMP1, TIPE2, TKT, TLE3, TLK1, TLN1, TMA7, TMBIM1, TMEM123, TMEM14C, TMEM154, TMEM158, TMEM167B, TMEM170B, TMEM176B, TMEM179B, TMEM205, TMPO, TMT1A, TMTC1, TNF, TNFAIP2, TNFRSF12A, TNFRSF1B, TNFSF10, TNFSF12, TNFSF13B, TNFSF8, TOLLIP, TOMM20, TOR1B, TPCN1, TPM1, TPM4, TPR, TPST2, TRAF3IP3, TRAM1, TRAPPC1, TREM1, TREML1, TRIM14, TRIM22, TRIM25, TRIM27, TRIM28, TRIM44, TRIM58, TRIR, TRMT6, TRPM2, TSC22D1, TSC22D4, TSNAX, TSPAN14, TSPAN33, TSPO, TTC3, TTC7B, TTYH3, TUBA4A, TUBB, TUBB1, TUBB6, TUT7, TXNIP, TYMP, UBA52, UBB, UBE2D1, UBE2L6, UBE2R2, UBL3, UBL5, UBP1, UBXN11, UBXN6, ULK2, UNC119, UQCRB, USP48, UTRN, VAMP5, VASP, VCL, VHL, VNN2, VPS13C, VPS35, VSIR, WAC, WARS1, WBP2, WDR74, WDR82, WDR83OS, WIPF1, WSB1, XAF1, XBP1, XPO1, XRCC5, YBX3, YPEL3, YWHAG, YWHAH, YY1, ZBED11, ZBTB43, ZC3H7A, ZC3HAV1, ZDHHC7, ZFP36L2, ZNF106, ZNF185, ZNF385A, ZNF467, ZNF652, ZNF703, ZNF706
